Source: Rummagene, which extracts columns of genes from supplementary tables. Genes are given as human symbols even where the study used another organism, and not in the table's order.

Genes (73): ACADL, ACTN2, ADAMDEC1, ALOX5AP, ANPEP, APOC1, ARHGAP18, ATP1A2, BAG2, BCL2A1, C1QA, C1QB, C1QC, C3AR1, CAB39L, CASQ2, CCL18, CCL19, CCL4, CD37, CD52, CD74, CD84, CD86, CORO1A, CSF1R, CTSC, CXCL16, CYBB, EVI2A, EVI2B, FCER1G, FCGR2A, FCGR2B, FCGR2C, FLOT1, FPR3, GPR183, GPR34, HLA-DMA, HLA-DMB, HLA-DRA, HLA-DRB4, IER3, IGSF6, ITGAX, LAIR1, LAPTM5, LCP2, LY96, MGAT4A, MMP9, MPEG1, MS4A4A, MS4A6A, NPL, P2RX7, PPP1R1A, PTPRC, RAC2, RBP4, SERPINA1, SH3BGR, SLA, SLAMF8, SLC18B1, SLCO2B1, TAGLN, THEMIS2, TNFSF13B, TYROBP, UCP2, VWF
Column: 41598_2025_85112_MOESM2_ESM.xlsx-Sheet_1-DEGS

Genes (45): ABCG1, ACAT1, ADAMTSL3, ASNS, ATP1A2, ATP6V0E1, BAMBI, CCND1, COBLL1, CRISPLD1, DEPP1, DUSP10, FNDC1, FRMD4B, GEM, GLRX, KCNK17, KPNA4, LRRN1, LTBP1, MAP9, MARCO, NAP1L3, NEDD4, NOX4, NQO1, PCDHB14, PLA2G15, PLCXD3, PPARGC1A, SLC22A3, SLC2A3, SLC38A2, SLC41A2, SLC67A1, SORBS1, SYNC, TAPBPL, TBC1D2, TCN2, THSD4, THY1, TRIM52, USP12, ZNF711
Column: 41598_2025_85112_MOESM2_ESM.xlsx-Sheet_1-WGCNA

Genes (117): ABCG1, ACADL, ACAT1, ACTN2, ADAMDEC1, ADAMTSL3, ALOX5AP, ANPEP, APOC1, ARHGAP18, ASNS, ATP1A2, ATP6V0E1, BAG2, BAMBI, BCL2A1, C1QA, C1QB, C1QC, C3AR1, CAB39L, CASQ2, CCL18, CCL19, CCL4, CCND1, CD37, CD52, CD74, CD84, CD86, COBLL1, CORO1A, CRISPLD1, CSF1R, CTSC, CXCL16, CYBB, DEPP1, DUSP10, EVI2A, EVI2B, FCER1G, FCGR2A, FCGR2B, FCGR2C, FLOT1, FNDC1, FPR3, FRMD4B, GEM, GLRX, GPR183, GPR34, HLA-DMA, HLA-DMB, HLA-DRA, HLA-DRB4, IER3, IGSF6, ITGAX, KCNK17, KPNA4, LAIR1, LAPTM5, LCP2, LRRN1, LTBP1, LY96, MAP9, MARCO, MGAT4A, MMP9, MPEG1, MS4A4A, MS4A6A, NAP1L3, NEDD4, NOX4, NPL, NQO1, P2RX7, PCDHB14, PLA2G15, PLCXD3, PPARGC1A, PPP1R1A, PTPRC, RAC2, RBP4, SERPINA1, SH3BGR, SLA, SLAMF8, SLC18B1, SLC22A3, SLC2A3, SLC38A2, SLC41A2, SLC67A1, SLCO2B1, SORBS1, SYNC, TAGLN, TAPBPL, TBC1D2, TCN2, THEMIS2, THSD4, THY1, TNFSF13B, TRIM52, TYROBP, UCP2, USP12, VWF, ZNF711
Column: 41598_2025_85112_MOESM2_ESM.xlsx-Sheet_1-Merged_Genes

Genes (10): C1QA, C3AR1, CD74, CD86, CSF1R, FCER1G, FCGR2C, ITGAX, PTPRC, TYROBP
Column: 41598_2025_85112_MOESM3_ESM.xlsx-Sheet_1-MCC

Genes (10): C1QA, C1QB, CD74, CD86, CSF1R, CYBB, FCER1G, LAPTM5, PTPRC, TYROBP
Column: 41598_2025_85112_MOESM3_ESM.xlsx-Sheet_1-MNC; 41598_2025_85112_MOESM3_ESM.xlsx-Sheet_1-Degree

Genes (10): C1QA, C1QB, C3AR1, CD74, CD86, CSF1R, CYBB, FCER1G, PTPRC, TYROBP
Column: 41598_2025_85112_MOESM3_ESM.xlsx-Sheet_1-EPC

Genes (10): C1QC, CYBB, FPR3, MMP9, NOX4, PTPRC, SLC22A3, SLCO2B1, TAGLN, TYROBP
Column: 41598_2025_85112_MOESM3_ESM.xlsx-Sheet_1-Bottleneck

Paper: PMC11730997
